Paper: PMC3989411
Gene lists read by software from the paper's tables and supplementary files (Rummagene). Names were converted to human gene symbols, whatever the organism studied; row order is not kept.

Column: v1.xml-Table_1-Unnamed_0; v1.xml-Table_2-Analytes
Genes (17): CALCA, CCL2, CXCL10, CXCL9, IL10, IL13, IL15, IL17A, IL2, IL3, IL4, IL5, IL6, IL7, IL9, LIF, VEGFA
